Paper: PMC12668565
Source: Rummagene, which extracts columns of genes from supplementary tables. Genes are given as human symbols even where the study used another organism, and not in the table's order.

Column: SYB2-19-e70043-s001.docx-0-Table_S1_Ferroptosis-related_genes_identified_from_the_FerrDb_V2_database
Genes (488): ATG3, SIRT1, MTDH, SCD, LAMP2, ATP6V1G2, ACSL3, ULK2, ISCU, FOXO4, DPEP1, ANO6, IFNA13, PCK2, KDM4A, NOS2, DAZAP1, CYGB, ATG7, SREBF1, YTHDC2, TAFAZZIN, ACADSB, PRKAA1, CHMP6, DRD5, FTL, NRAS, TXNIP, ETV4, TFAM, GABPB1, SELENOS, ATG16L1, ENPP2, FURIN, KMT2D, TNFAIP3, CPEB1, WIPI1, BACH1, ATG5, HSPA5, JUN, IFNA21, PPARG, RICTOR, TXN, PRKAA2, PTPN18, DUOX2, PARP1, LPIN1, VDR, USP11, IFNA10, ACVR1B, HIC1, FABP4, HILPDA, DUSP1, TTPA, MARCHF5, SCP2, KLHDC3, MAPKAP1, DRD4, MMP13, TGFB1, SNX5, IL33, PARP2, MIB2, HERPUD1, HCAR1, ABCC5, STING1, ELOVL5, MAP1LC3A, MEF2C, EIF2S1, BRD3, HELLS, CDKN2A, TFR2, PIEZO1, PTEN, PEBP1, DDIT3, NDRG1, GSTZ1, PHKG2, GABARAPL1, SLC39A14, LONP1, IL1B, BRD7, HRAS, VEGFA, RPL8, ECH1, ARF6, FH, AR, AURKA, IFNA6, GOT1, ALB, HIF1A, STK11, MYCN, MT1G, CLTRN, MFN2, LPCAT3, CAMKK2, HSPB1, GLS2, MS4A15, IFNA14, LGMN, TF, POR, MICU1, KDM5A, MIOX, NR1D2, HNF4A, TFAP2A, ATG4D, MIB1, TIMP1, CFL1, ALOX15B, TRIB3, CIRBP, ZNF419, PGD, PSAT1, PARK7, CYBB, MTOR, KLHL24, AGPAT3, JDP2, NOX5, TMSB4X, MTCH1, NQO1, AHCY, RIPK1, MUC1, PAQR3, PHF21A, PARP15, TRIM46, IFNA2, HDDC3, COPZ1, ALOX12B, CREB5, AIFM2, WIPI2, CISD2, YWHAE, COX4I2, DLD, KDM3B, PARP11, FADS2, POM121L12, KIF20A, SLC11A2, NR4A1, OTUB1, DHODH, PDSS2, TRIM21, MAPK3, FADS1, HMGB1, MYB, SIRT3, SOCS1, SUV39H1, STEAP3, PARP16, AEBP2, IFNA16, ADAMTS13, ASAH2, MAP3K14, SAT1, RB1, NEDD4L, PRR5, PARP8, TMBIM4, FGF21, YAP1, INTS2, GSTM1, MAPK8, NEDD4, MAPK14, HBA1, NCF2, CBS, TGFBR1, LYRM1, FBXW7, PTPN6, LCE2C, GPX4, SLC40A1, HAVCR1, CDO1, RPTOR, VLDLR, LCN2, CXCL2, SRC, CBR1, MDM4, CAPG, ANGPTL7, HAMP, CD82, CDH1, NUPR1, SIRT6, IFNA1, GDF15, FTH1, GABARAPL2, HMOX1, NGB, DDR2, TSC1, ABHD12, PARP14, TOR2A, CISD1, BMAL1, PLIN2, PEX12, FXN, QSOX1, SIRT2, USP7, IDH2, SREBF2, TRIB2, CDC25A, STMN1, MAFG, NR1D1, PEX10, TFRC, ZFP69B, FLT3, CHMP1A, PML, CP, PTGS2, BCAT2, CS, ALOX12, NNMT, AKR1C1, SMAD7, IDO1, GJA1, MT3, TYRO3, BID, ACOT1, FNDC5, SLC2A8, AKR1C2, SLC39A7, AKT1S1, ELAVL1, UBC, CHP1, SLC38A1, KDM5C, ATF3, MLLT1, EGR1, LURAP1L, MDM2, SLC7A11, GPT2, CCDC6, PPARD, GPX2, DCAF7, NFE2L2, PRDX1, EPAS1, CHMP5, WWTR1, PEX2, GCH1, CAV1, GRIA3, SLC1A4, SRXN1, NR5A2, AMN, ACSL1, AQP5, EZH2, KDM6B, CREB1, CEBPG, KRAS, RRM2, SETD1B, SLC2A14, BRPF1, TMSB4Y, ASNS, ZEB1, CREB3, ARRDC3, TP53, RGS4, SMPD1, BRD2, NT5DC2, EGFR, CARS1, ADIPOQ, PARP9, XBP1, RBMS1, NF2, PGRMC1, CYP4F8, STAT3, CYB5R1, IFNA8, FANCD2, MPC1, ADAM23, NOX1, DNAJB6, FAR1, TLR4, SRSF9, VDAC2, NOX3, AGPS, MLST8, PARP10, TUBE1, CDKN1A, DUOX1, GSK3B, VCP, CGAS, ATG13, TBK1, SP1, BNIP3, SLC25A28, PDK4, SNX4, PPP1R13L, PARP6, PIR, SELENOI, IFNA5, PANX2, RELA, METTL14, PIK3CA, NFS1, ATM, PRDX6, EGLN2, PPARA, MAP3K11, YY1AP1, SLC2A6, IFNA7, DECR1, PEDS1, TFAP2C, CHAC1, TIMM9, NCOA4, TERT, IFNA4, CISD3, GCLC, CTSB, PARP4, MGST1, IREB2, SESN2, PLA2G6, SLC1A5, OXSR1, MAPK9, TXNRD1, BECN1, NCOA3, PROM2, AKR1C3, DPP4, BRDT, SLC2A3, G6PD, MTF1, SLC3A2, PARP12, BRD4, LRRFIP1, PARP3, ZFP36, SMG9, ALOX15, EMC2, ALOXE3, PEX6, AQP8, PRKCA, NOX4, IFNG, LIFR, AQP3, SLC2A12, KEAP1, FZD7, IFNA17, SIAH2, BAP1, MAP3K5, ALOX5, RARRES2, SLC7A5, CA9, OSBPL9, P4HB, IDH1, TRIM26, CD44, ACO1, USP35, SLC16A1, ENO3, ABCC1, PROK2, SENP1, DDIT4, GALNT14, SOX2, TSC22D3, EIF2AK4, BEX1, MMD, ATF4, ATP5MC3, HSD17B11, LIG3, ALDH3A2, GPAT4, IL6, TP63, CDCA3, PEX3, ULK1, GLRX5, PLIN4, SQSTM1, SNCA, SLC2A1, HSF1, FTMT, KLF2, ACSL4, PANX1, ATF2, ACSF2, MAPK1

Column: SYB2-19-e70043-s001.docx-2-Table_S3_The_gene_types_of_the_overlapping_super-enhancer-related_genes_SERGs
Genes (109): PRKCA, AKR1C3, WIPI1, TRIB3, DAZAP1, PDK4, TFAP2A, EGR1, MAFG, AKR1C2, AKT1S1, TRIB2, CXCL2, GPX4, DPP4, ULK1, SLC2A14, NOS2, FADS1, MMD, PPARD, GABARAPL1, FURIN, ZEB1, HERPUD1, NCOA3, SESN2, PLA2G6, PARP4, CCDC6, PTGS2, MAPKAP1, RBMS1, HIF1A, NQO1, TP63, RELA, ACVR1B, FZD7, QSOX1, TXNRD1, BRD7, PPP1R13L, KEAP1, IL1B, ENO3, MTDH, SLC39A14, TNFAIP3, MAP3K11, YWHAE, SLC7A5, SLC2A1, NOX4, GPT2, STK11, OXSR1, LPIN1, CD82, SLC2A12, SLC16A1, ETV4, RRM2, AHCY, GPX2, CAV1, IL33, VDAC2, MAPK9, AIFM2, SOX2, CHMP6, ATG16L1, OTUB1, NF2, RPL8, NOX1, SLC1A4, LYRM1, YY1AP1, SLC2A8, MAP3K5, SAT1, ELOVL5, ANO6, AKR1C1, DLD, DDIT3, PPARG, IDH2, CAPG, AQP3, HMOX1, RGS4, SLC2A3, BRD4, MYB, SCD, HSPA5, SLC7A11, PARP11, GDF15, YAP1, NEDD4L, WWTR1, RIPK1, DUOX2, ISCU, CREB1

Column: SYB2-19-e70043-s001.docx-3-Table_S4_Comparison_of_fold_differences_in_eight_signature_genes_detected_by_RNA-Seq_analysis; SYB2-19-e70043-s001.docx-3-Table_S4_Comparison_of_fold_differences_in_eight_signature_genes_detected_by_RNA-Seq_analysis_1
Genes (8): FZD7, ENO3, TRIB2, NOX1, NOS2, ULK1, AKR1C1, CAV1
